Source: Rummagene, which extracts columns of genes from supplementary tables. Genes are given as human symbols even where the study used another organism, and not in the table's order.

Genes (41): MTF2 CNTRL FBRSL1 PGM2 MAPKAPK2 PLEKHG5 ZNF189 ARRB2 SYT13 FGD1 USH2A TTBK1 PARP12 EVC2 PHF3 RPS10 CAND1 DNAAF8 LARGE1 RADIL DEFB125 AFG2B ABCA1 GRIA3 ANKZF1 ZNF837 ARHGEF1 WBP11 AEBP1 PBXIP1 FAT1 PTPRG DDX20 CFAP43 ZNF35 FAM194C APOB PRDM12 KIAA1328 HS3ST1 CC2D2A
Column: Table_3.DOCX-0-Gene_symbol
Caption: Group A and Group B patients and the informations of proteins are summarized in **Supplementary Tables 3**  Click here for additional data file

Genes (111): RAG1 CHADL ANKRD52 TXLNG DNMT3A DRC11 EIF5B MTCL2 MED12 P2RX7 ZNF292 GCK CCDC80 DDX23 FLRT2 ARHGEF2 ADAMTSL1 DNAI2 FBXL17 SEMA5A FANCB SEMA3A ZNF75D NELL1 BUD13 FHAD1 REXO5 TOGARAM2 LRRCC1 MCM9 CTCFL C18orf54 ATRX ZNF563 TBC1D16 CAPN10 ARHGAP23 RINL CHSY1 ARMCX1 ZFC3H1 ARHGAP35 SGF29 RAB7B CEP135 ZNF804A KLB KCNT2 MYO6 IGSF3 AKAP12 SRSF11 CC2D1A TLR10 NTN5 IQCC BTN2A1 SGSM2 ZNF600 FBN2 NBPF4 CCT3 ATAD2B ADNP GCFC2 ADAM30 CKAP2 MAST4 NAT10 DNAJC10 SESTD1 DNAJC3 ADAM23 RNFT1 USP7 SEMA3E CCDC171 CABP1 WDR33 LAMB1 ARHGAP39 MISP CCNB3 NDUFS2 PARPBP CARD6 PREPL SPATA21 PPP1R12A ATP10A AMOTL2 ATP8B1 ZBTB1 ANGPTL4 BLTP3A LEMD2 VDR ABCA2 DENND2B TJP2 BRD10 CACNB3 ATAD2 LIG1 GTF2I IQGAP3 CFTR NCAPG PLAG1 TANC1 TGM7
Column: Table_4.DOCX-0-Gene_symbol
Caption: >1 year survival time (Group B). The LC-MS/MS analysis showed that a total of 5,**4**  Click here for additional data file

Paper: PMC8980351
